Source: Rummagene, which extracts columns of genes from supplementary tables. Genes are given as human symbols even where the study used another organism, and not in the table's order.

Genes (5): F10, F8, F11, F9, F12
Column: entropy-24-01151.nxml--ID
Caption: prove its superiority in development ability [35]. In the multi-peak function test, such as **Table 3**  Multi-modal test results, dimension = 30F8STDF9F10F11F12F13

Paper: PMC9407506
